Paper: PMC7353289
Source: Rummagene, which extracts columns of genes from supplementary tables. Genes are given as human symbols even where the study used another organism, and not in the table's order.

Column: nutrients-12-01763.nxml--Human_Gene
Caption: amino acids across the BM into the fetal circulation down their concentration gradients [23]. **Table 1**  Amino acid transporter systems in the human placentaEAAT3EAAT2EAAT1EAAT4ASCT1ASCT2rBAT4F2hcTAUTCAT1CAT2BCAT3LAT1y+LAT2y+LAT1LAT2ASC1xCTTAT1SNAT1SNAT2SNAT3SNAT4SNAT5LAT3LAT4
Genes (23): SLC1A4 SLC1A3 SLC6A6 SLC7A5 SLC7A10 SLC1A2 SLC3A2 SLC7A2 SLC7A1 SLC38A4 SLC1A6 SLC38A1 SLC43A1 SLC38A2 SLC7A6 SLC1A5 SLC1A1 SLC7A11 SLC7A7 SLC43A2 SLC16A10 SLC3A1 SLC7A8

Column: nutrients-12-01763.nxml--Protein
Genes (16): SLC1A3 SLC38A4 SLC7A3 SLC1A5 SLC38A2 SLC1A1 SLC38A5 SLC7A11 SLC1A2 SLC38A3 SLC1A6 SLC6A6 SLC43A2 LAT2 SLC38A1 SLC1A4
